Paper: PMC13665263
Gene lists read by software from the paper's tables and supplementary files (Rummagene). Names were converted to human gene symbols, whatever the organism studied; row order is not kept.

Column: v1.xml-Table_5-Gene_Symbol
Genes (15): PRPSAP1 ANKLE2 ARSH UBIAD1 SLC25A12 AGA PSMD10 RNASEK MOXD1 DHX33 PKHD1L1 MSH2 MRPL23 NFAT5 DDX11
